Paper: PMC3040646
Gene lists read by software from the paper's tables and supplementary files (Rummagene). Names were converted to human gene symbols, whatever the organism studied; row order is not kept.

Column: v1.xml-Table_1-miR-107
Genes (6): GRN, GUCD1, INSIG1, PPIB, SAT1, ZDHHC4

Column: v1.xml-Table_1-miR-124
Genes (16): APEX2, CCNJL, CTDSP1, ERAL1, LAGE3, NME4, PCOLCE, PLPP3, PPIA, PTBP1, RHOG, SLC16A13, SNAI2, TMEM69, UFC1, ZFP36L2

Column: v1.xml-Table_1-miR-128
Genes (8): ANXA7, CDH11, DBI, LDLR, LSM10, PARS2, RAB24, TXNIP

Column: v1.xml-Table_1-Unnamed_3
Genes (16): ANXA2, ARPC1A, CCL2, DYNLRB1, E2F4, FAM89A, LSM2, MT1G, MT2A, RPS15, RTL8B, S100A10, SELENOW, TRAPPC1, UQCC2, UROS

Column: v1.xml-Table_1-miR-120
Genes (19): AP2A1, BCL7B, BHLHE40, CAPNS1, CHTF8, CLDN12, CPSF6, FAM234A, FTL, MEA1, NR1H2, NRN1, PGK1, PPIL1, RNASEK, SCN1B, SRF, STUB1, TSPAN13

Column: v1.xml-Table_1-Unnamed_5
Genes (17): AGFG1, CSF1, CTDNEP1, CTDSP1, LY6E, MT2A, OSR2, PPP1R11, PRR13, RPL41, SALL1, SYNGR2, TBCA, TCEA2, TEX261, UBA52, YKT6
